Gene lists read by software from the paper's tables and supplementary files (Rummagene). Names were converted to human gene symbols, whatever the organism studied; row order is not kept.

Genes (31): ACADM ACADVL ACAT1 ADH1A ADIPOR2 AKR1A1 AKR1B10 AKT1 ALDH2 ATP5ME ATP5MF ATP6V0D1 ATP6V0E2 CDC42 CEL COX11 CPT1A CXCL8 CYP4A11 ERN1 IDH3A IRS2 JUN MDH1 OGDHL PCK1 PIK3R1 PLPP2 SDHA SDHC UQCRC1
Column: rstb20170362.nxml--KEGG_pathway
Caption: alpha-ketoglutarate dehydrogenase (OGDH) and succinate dehydrogenase subunit A (SDHA) (electronic supplementary material, figure S4a; **table 1**)  Microarray analysis showing dysregulated transcripts in KEGG pathways relevant to energy metabolism. Adj p-value = adjusted p-value (Benjamini–Hochberg correction)TCA cyclehsa00020IDH3AMDH1OGDHLSDHAPCK1fatty acid degradationhsa00071CPT1AACADMACADVLACAT1ADH1AALDH2CYP4A11oxidative phosphorylationhsa00190SDHCUQCRC1ATP5J2ATP5IATP6V0E2ATP6V0D1COX11glycolysis/gluconeogenesishsa00010AKR1A1AKR1B10PLPP2CELNAFLDhsa04932CXCL8CDC42IRS2JUNPIK3R1ADIPOR2AKT1ERN1

Genes (174): AADAC ACADVL ACE2 ACTA1 ADAMTS1 ADGRL1 AEBP1 AFM AKR1B10 AKR1B15 AKR1C2 AKR1C3 AKR1C4 AKR1D1 ANGPTL4 ANPEP APOA4 APOA5 ATF3 BKGD BTG3 C1QTNF1 C1orf53 C4BPB CA2 CAPN1 CCNB2 CCPG1 CD44 CDC20 CDCA3 CDH6 CFH CGA CIDEC CLDN18 CLDN2 CLIP3 CRP CXCL8 CYP1A1 CYP2J2 CYP3A7 CYP4A11 DEFB103A DIO1 DKK3 DLGAP5 DPPA4 DPYSL3 EEF1A2 EFHD1 ETFDH FABP5 FAM219B FBN2 FBP1 FSIP1 FST GABRB1 GDF15 GPX2 GSTA5 H1-0 H1-2 H2BC5 HABP2 HEXIM1 HMGCS2 HSD3B1 HSPB3 IGFBP1 IGSF1 ITIH2 JAKMIP3 KCNJ13 KIF20A KIF5C KLHL41 KRT34 KRT6A KRT6C KRT8 LAMA3 LCE6A LCT LEP LOXL4 LYVE1 LYZ MAD1L1 MAF MAN1C1 MAP2 MAT2A MBNL3 MDK MT1G MT1H MTMR11 MYH4 MYL3 NDRG4 NMB NPAS1 NTS ODAD3 OLFML3 PAH PCK1 PDE6A PDK4 PEG10 PLAAT4 PLIN2 PPP2R2C PRSS1 PRSS2 PRSS3 PTGR1 RASL12 RBM3 RBP2 RNASE4 RNF113A RPL29 RPS21 S100A16 S100A4 S100A9 S100P SAA1 SAA2 SCG5 SCGN SCPEP1 SERPIND1 SERPINE1 SLC10A1 SLC22A17 SLC26A3 SLC2A2 SLC2A5 SLC3A1 SLC48A1 SLCO2B1 SPP1 SRXN1 STARD5 STAT1 TAGLN TDO2 TELO2 TM4SF18 TMEM144 TMEM156 TMEM236 TRIM63 TUBB3 TXNRD1 UBD UCHL1 UGT1A1 UGT2A3 UGT2B10 UGT2B11 UGT2B17 UGT2B28 UNC5CL VCAM1 VIM WFDC2 ZG16 ZMAT3
Column: rstb20170362supp1.docx-2-symbol
Caption: Supplementary materials

Paper: PMC5974453
